Paper: PMC9347137
Source: Rummagene, which extracts columns of genes from supplementary tables. Genes are given as human symbols even where the study used another organism, and not in the table's order.

Column: 10020_2022_519_MOESM1_ESM.docx-1-Target
Caption: for the study and for all procedures. MERRF fibroblasts were generated from three patients (P**1**)  Additional file 1. Primer list and additional figures
Genes (7): TP53 NRF1 ACTB MT-ND1 MT-ATP6 LAMP1 MT-CO2
